Source: Rummagene, which extracts columns of genes from supplementary tables. Genes are given as human symbols even where the study used another organism, and not in the table's order.

Genes (7): P2RY2, GPR17, P2RX4, P2RX3, P2RY4, P2RY1, P2RX1
Column: 12964_2025_2417_MOESM1_ESM.xlsx-Agonist-signaling_pathways-ATP

Genes (17): FGF7, FGF22, ERBB3, ERBB4, NTRK1, EGFR, HBEGF, FGF8, INS, FGF5, ERBB2, PDGFRB, FGF10, GRB2, FGF4, IGF1R, FGF18
Column: 12964_2025_2417_MOESM1_ESM.xlsx-Agonist-signaling_pathways-EGF

Genes (12): ADCY2, TBXA2R, PTGS2, CXCR6, PTGER3, PTGER4, CXCL8, PTGER2, TRPV1, CXCL12, PTGER1, HPGD
Column: 12964_2025_2417_MOESM1_ESM.xlsx-Agonist-signaling_pathways-PGE2

Genes (11): HRH3, HTR7, HNMT, HTR2A, HRH4, HRH1, SST, HRH2, HDC, GAST, TRPV1
Column: 12964_2025_2417_MOESM1_ESM.xlsx-Agonist-signaling_pathways-Histamine

Genes (25): LPCAT2, CHPT1, CCR1, PEMT, PECAM1, SELENOI, MBOAT2, STAT3, PISD, FPR2, LYPLA1, PTDSS1, ARRB1, TLR4, TYK2, LPCAT3, PLAAT3, MBOAT1, GPR35, CEPT1, PLD3, GNAQ, LPCAT1, STAT1, PTAFR
Column: 12964_2025_2417_MOESM1_ESM.xlsx-Agonist-signaling_pathways-Platelet_aggregating_factor

Genes (9): S1PR1, LPAR3, TRPV1, LPAR1, LPAR6, LPAR4, LPAR5, LPAR2, ENPP2
Column: 12964_2025_2417_MOESM1_ESM.xlsx-Agonist-signaling_pathways-LPA

Genes (14): CASP3, FREM2, HSPA5, ERN1, CALR, ATP2A1, TRPV1, EIF2AK3, MAPK8, ATF6, XBP1, DDIT3, ATP2A2, FOS
Column: 12964_2025_2417_MOESM1_ESM.xlsx-Agonist-signaling_pathways-Thapsigargin

Genes (241): GUCA1B, NECAB1, SLC8A1, SLC25A13, EFHC1, RYR1, RASEF, MICU1, CAB39, RPTN, TRPC5, CARHSP1, MCU, ATP2C1, TRPV1, CATSPER3, ATP2B1, S100A2, SLC25A12, NUCB1, ORAI1, CACNG1, CALML6, CACFD1, ITPR3, ATP2A2, TRPC6, LETM2, MCTP1, OCM, SLC8B1, S100A16, RYR3, HPCAL4, CRACR2B, S100A8, CALN1, PKD2L1, TRPC7, CALCOCO2, S100A5, CACNA1H, EFCAB5, EFCAB9, CACNG5, EFCAB10, MYL12B, S100A7, TRPC4, TRPA1, SLC24A2, CALM3, CASR, CATSPERD, GCA, CABP1, CASQ1, TRPV2, STC1, PSEN1, PSEN2, CALML5, EFCAB6, MYL2, TRPC3, LETM1, MYL7, SLC24A5, NCALD, OCM2, CRACR2A, CALML4, EFCAB7, RCVRN, CACNA2D1, EFHB, VSNL1, TRPM4, HRNR, S100A11, CABS1, GUCA1A, S100A6, RCN3, KCNIP3, RYR2, PVALB, PKD1L2, CHP1, ATP2C2, S100G, PKD1, CACNA1D, EFCAB3, ATP2B3, S100A9, S100B, CATSPERB, CACNA2D2, MYL11, IVL, EFHD1, CASQ2, S100A14, CACNA1C, SNTN, RASGRP3, ZZEF1, TRPV6, CAB39L, SLC24A3, CACNB2, ATP2A1, S100A3, S100A10, CACNA2D4, MICU3, TRPM6, S100A1, EFHC2, TRPV3, CATSPER4, CALB2, SLC25A23, CACNB4, CACNA1A, ANO1, EFCAB8, CABP5, CARF, EFHD2, TRPM7, CLGN, RASGRP1, TRPM2, PPP3R2, CALR3, S100A4, TESC, MYL6, CALML3, CACNG2, TPCN2, ITPR1, S100A7A, PKDREJ, RASGRP2, CACNA1I, CABP4, TRPC1, TNNC2, HRC, TRPM1, SLC24A4, CAPS, CATSPER2, TCHHL1, EFCAB12, CACNG7, NECAB2, CACNA1E, CATSPERG, CETN2, CLXN, MYL9, FLG, TRPM8, ORAI2, CALU, CHP2, RCN2, ATP2A3, RAB44, CETN1, MYL4, STIM2, CALM2, PKD2, S100A13, MYL6B, VIL1, CAPS2, CACNG6, PKD2L2, MYL10, CATSPER1, MICU2, HPCA, ATP2B2, MYL5, SLC24A1, CACNA2D3, CACNA1S, CACNG8, CACNG3, CETN3, SRI, EFCC1, SLC8A3, CACNA1G, CALB1, MYL12A, CACNA1B, CACNB1, S100A12, HPCAL1, FLG2, CALCOCO1, CABP2, DRC8, ATP2B4, ORAI3, CAPSL, RAB11FIP3, TRPV4, CACNG4, TCHH, CABP7, NUCB2, CALM1, CACNA1F, SCGN, EFCAB13, ITPR2, TRPM5, STIM1, MYL3, EFCAB11, S100Z, TPCN1, NCS1, SLC8A2, TNNC1, MCTP2, CALR, S100P, NECAB3, TRPV5, CACNB3, EFCAB14, RCN1
Column: 12964_2025_2417_MOESM1_ESM.xlsx-Calcium_signaling_toolkit-Symbol

Paper: PMC12492923
